Paper: PMC10104878 (part 85 of 99)
Source: Rummagene, which extracts columns of genes from supplementary tables. Genes are given as human symbols even where the study used another organism, and not in the table's order.

Column: 41419_2023_5788_MOESM3_ESM.txt--Unnamed_894
Caption: on five independent GBM expression datasets for all the human TFs [33] (Supplementary Table **S2**)  Supplementary Table S2
Genes (53): FSHR MT1G EGFL6 ART1 TBX19 IFNB1 OR2H2 ATP1A4 CD177 MT1X TBC1D2B MUC5AC DTX3 TBC1D22B PRODH2 NR4A3 ECEL1 POMT2 KCNK9 GFOD2 RPAP3 MBIP PI4K2A COL14A1 HOXA11 SDC2 WFDC2 KLK4 STRA6 CEP41 ARHGEF16 RNASEH2B NCKIPSD LALBA CLDN4 GUCA1B PRX CST2 KLRK1 PAX4 WIZ CORIN FAM162A MAST2 ZNF554 TICAM1 STAB2 CCNB3 IMPG2 CSNK1G1 CACNG5 LIMK1 CIDEA

Column: 41419_2023_5788_MOESM3_ESM.txt--Unnamed_895
Caption: on five independent GBM expression datasets for all the human TFs [33] (Supplementary Table **S2**)  Supplementary Table S2
Genes (58): RHEX RAB7A FUT7 SMPD3 PLIN1 APOC3 TARBP1 ABCA4 CYP21A2 SULT1B1 PSORS1C1 DPEP3 E2F4 TRMT61A CPNE7 TBX4 LRTM1 CD1A AK2 GK GPR15LG RARG SRCAP TMEM94 LZTS1 BCAS4 TSKS ATP2A3 CACNA1C CD79A MEMO1 TGM2 MAST1 NTF3 FBXO3 SULT1E1 PCDHB1 CFHR4 ICOSLG BCL11A PPP2R3C VNN2 APCS ARPP21 H2AJ PDE1C PHF20 ZFHX2 SH2D3C CDC25C RBP1 OR10H1 ARMC7 F12 CACNA1E NBL1 KIR3DL3 RBM12B

Column: 41419_2023_5788_MOESM3_ESM.txt--Unnamed_896
Caption: on five independent GBM expression datasets for all the human TFs [33] (Supplementary Table **S2**)  Supplementary Table S2
Genes (55): SULT1C2 PLCH2 PCSK6 IGHMBP2 RECQL5 TLE6 SGMS1 CFTR IVD RBM12B MOSPD1 AQP3 C2CD4B DNAJC5B MAN1B1 DACT1 NLRP3 PIERCE1 PSPN NPEPL1 CYP11A1 CSNK1G1 CYP2D6 ZBP1 ELL3 ALPP ARHGAP33 PPP5C CLTCL1 DOCK6 CRHR2 CHRM2 GNS TPSG1 PGM5 RAB17 TRIM67 ST7 ANGPT4 OPRM1 CCDC68 ANKRD49 C8A HRH3 AMPD3 LIMS2 MSH4 GPR87 H2AC15 ZAR1 ECE1 PRAMEF10 LDB3 ELOA2 IL18BP

Column: 41419_2023_5788_MOESM3_ESM.txt--Unnamed_897
Caption: on five independent GBM expression datasets for all the human TFs [33] (Supplementary Table **S2**)  Supplementary Table S2
Genes (59): KCNK12 IL17C TSR3 SMG7 KLK13 TAL1 IL17RC RBM19 EHMT1 TESPA1 C8G USP19 HRC NCDN RASGRF1 P2RY4 S100A7 GIPR ATXN2L DKK1 KRT2 ATP6V0A4 SULT1E1 ZNF440 FUT6 GBA3 SPAG16 DIPK2B MYOC PECAM1 CACNA1G SERPINB5 PRRX2 PTGER1 RITA1 LRRN2 CCL23 EVI5L SIGLEC1 NUDCD3 MYBPC3 PAK1IP1 NPTXR VGLL1 ELF1 LRRC37A3 KLHL22 NOX5 OR10J1 TMEM14A IL12RB1 GRIK5 PHLDB1 ACOXL ADCY10 SLC6A7 PSKH2 GFRA1 KRT31

Column: 41419_2023_5788_MOESM3_ESM.txt--Unnamed_898
Caption: on five independent GBM expression datasets for all the human TFs [33] (Supplementary Table **S2**)  Supplementary Table S2
Genes (48): BUB1 MUC8 PRR14 CEACAM3 CENPO ELAC2 FAM13B TRA RHCG THAP3 YLPM1 UCP1 NCBP3 GAR1 FN3K MYOD1 PTGER3 ACTR1B GLTPD2 RANBP17 RBCK1 SFTPC CASKIN2 FOXP4 KIF24 HRH2 INS PPIL2 APCDD1L MED25 ASMT HCAR1 LDLRAD4 HTR1A L1TD1 MATCAP2 SLC28A3 MVB12B TBX2 PDE6G CEMP1 PGK2 PRKCG SYN3 RAE1 GRIK5 VARS1 PGC

Column: 41419_2023_5788_MOESM3_ESM.txt--Unnamed_899
Caption: on five independent GBM expression datasets for all the human TFs [33] (Supplementary Table **S2**)  Supplementary Table S2
Genes (55): ATP2A1 DUS2 SPMAP1 HEYL NMT2 ADGRF1 SYCE3 PDE6A CLTA SUMF2 PDZD7 TTI2 PTGIR LDLR ALPL TREML2 ADCY10 KEL AFF2 CNPY4 TMPRSS3 POLDIP3 CYTH1 SEMA4F OTC APOA1 PRR14L ZNF335 LIMS1 APOA5 THRA CEACAM3 SCGB1A1 ASB2 GALP LENEP SIT1 CRNN SEC14L3 PTCH1 PNMA2 TAAR5 GPR137 GBX1 GSK3A MRS2 FBXW2 HYAL4 OSGIN1 KISS1 ZFX RHBDD3 FKBP8 TLCD3A INPP5F

Column: 41419_2023_5788_MOESM3_ESM.txt--Unnamed_900
Caption: on five independent GBM expression datasets for all the human TFs [33] (Supplementary Table **S2**)  Supplementary Table S2
Genes (52): DNHD1 LRRC40 ABI3 GDPD2 COL13A1 SMPX CRLF2 PRSS8 SYT12 PTH1R CLRN1 PGP TRIM46 CAPN9 MAP2K5 TRMT13 EDDM3A PRKG2 CNGB3 TINAG PDE6G NPTXR SYTL2 PKLR INTS8 SNCG ZNF236 PADI4 PRB1 CCDC92 MST1R N4BP2L1 CEMP1 HTR4 FUT1 SMIM14 GM2A SLC1A4 LRRC41 GNG13 RASAL1 CIB3 TUSC3 ACO2 USP49 TRPV4 ITGB4 MTAP TACR1 RRP1 RGS9BP EMILIN2

Column: 41419_2023_5788_MOESM3_ESM.txt--Unnamed_901
Caption: on five independent GBM expression datasets for all the human TFs [33] (Supplementary Table **S2**)  Supplementary Table S2
Genes (56): BPIFA1 ZAN LRTM2 LAMA1 PTPRCAP MUC13 UROS LRRC43 PCDHGC4 CACTIN OR2J3 PHF7 NTAN1 NOL12 HTR5A DNASE1L3 KLHL29 TEFM LPIN3 NFATC1 PKP1 NCS1 ZNF771 RNF207 PNMA3 DCUN1D1 HUNK MTHFR RDH8 PKHD1 KLK8 TACSTD2 ADGRD2 ACSL6 SMC4 PPP4R4 PEAK1 RHOQ ECEL1 OR51B5 ZFAND1 ZCCHC13 INPP5K AK1 CCR4 CCDC38 WAPL NPFF YIPF2 NCOR2 RGS12 PPY SERPINB13 MXD1 PATZ1 SIRT5

Column: 41419_2023_5788_MOESM3_ESM.txt--Unnamed_902
Caption: on five independent GBM expression datasets for all the human TFs [33] (Supplementary Table **S2**)  Supplementary Table S2
Genes (53): KIR2DS3 LCT TTC22 PDLIM2 JADE2 NPEPL1 MALL A4GALT SLC50A1 KRT81 ABHD10 ADAMTS7 ARHGAP28 IPO13 POM121L2 CLTA ANKRD7 PTPN2 SNCG NCR1 ROGDI RERE WNT6 MUC3B RHCG NDST1 PDHA2 CXorf58 NFU1 NUDT7 RNF39 EDA SBF1 TEX11 CRCT1 PVR INO80B NAA15 GRB7 KIF1C FAM163A UBE2D4 GDF3 PREX2 FOXN4 SLC5A2 EPS8L1 UNC119 TAL1 JRK DHRS9 HTR7 LCAT

Column: 41419_2023_5788_MOESM3_ESM.txt--Unnamed_903
Caption: on five independent GBM expression datasets for all the human TFs [33] (Supplementary Table **S2**)  Supplementary Table S2
Genes (58): TAS2R9 LMX1A ACO2 SLC28A2 SDHAF3 IL16 RAX NENF ATP2B3 LEFTY1 HNF1B INPP5K STS KCNK13 SPRR2G LRRC3 LILRA5 PDPK1 RHOT2 ZNF556 PTPN21 UBALD1 WDR55 CKLF LSM14B S1PR4 TRPM4 PLXNC1 CLCA2 SLC12A4 SLC5A5 RPS6KA6 TTLL10 KHNYN NXPE4 IL22RA1 AQP3 XYLT1 PRAMEF11 KLK2 ANGPTL3 CNOT2 B4GALNT3 CEP43 LGSN CD1E RAPGEFL1 RIPK4 ASB2 KIAA1217 WNT11 PDCD6 ACVRL1 NECTIN1 ADRA1A APOA2 GPR87 RNASE1

Column: 41419_2023_5788_MOESM3_ESM.txt--Unnamed_904
Caption: on five independent GBM expression datasets for all the human TFs [33] (Supplementary Table **S2**)  Supplementary Table S2
Genes (49): POLL HUWE1 TTC38 NALF2 KCNC4 TRAPPC13 LRTM1 DSCC1 CPN1 VEGFC ROBO4 TRIM10 SLC6A3 KDM8 MRPS17 WNT9A FAM151A TACR3 SCLY BRICD5 TMEM94 RAB25 CYP2E1 MYO1C PLA2G2F ASPHD1 USP46 BICRAL SLC20A1 VPS37C TSGA10IP NPHP4 CABP5 LRGUK PKP3 TBX10 TLR9 LENEP ITGB3 RGS12 NUDT18 IGL WFIKKN2 IFT74 TNK1 IL19 AACS CENPO NRP2

Column: 41419_2023_5788_MOESM3_ESM.txt--Unnamed_905
Caption: on five independent GBM expression datasets for all the human TFs [33] (Supplementary Table **S2**)  Supplementary Table S2
Genes (50): C5orf46 ELK1 TBX21 SCAMP1 FOLH1 PEAK1 GREM2 CHMP1B EHD4 RGS16 ADAM20 DAPK2 KIR2DS1 CUBN ZSWIM8 WNT9B ARMC9 LIMS2 HPX NAALADL2 GREM1 NTRK1 CFAP92 MLX TAB1 LACTB2 THRSP PUS7 QTGAL SLC6A4 KIFC3 UPB1 AQP3 SULT2A1 KANK2 EDN3 MMP11 CBX2 CDHR2 QPCTL SMCP B4GALNT2 EHBP1L1 KLK1 PGLYRP4 KREMEN2 HDAC11 CSDC2 RANBP3 NPC1L1

Column: 41419_2023_5788_MOESM3_ESM.txt--Unnamed_906
Caption: on five independent GBM expression datasets for all the human TFs [33] (Supplementary Table **S2**)  Supplementary Table S2
Genes (52): ANKRD13B SLC19A1 XPNPEP2 TYR EIF4G3 KCNC2 TPSAB1 MPO MVD STAB2 RARG CALHM1 SLC38A7 CRCP PLAAT2 COX10 CFAP74 RAP1B ACAA2 SEPTIN4 AUNIP MACF1 SHBG AVPI1 TBX6 C8A SLC7A4 FBXW10B ASCL1 GRP ADAM18 LGI2 ARPC3 DNAJC16 C11orf16 AIRIM CCAR2 GNG13 SLC30A5 PRDM8 BRIX1 CFH HFE ABCA4 MAP3K10 SEMA6B NECTIN1 DOCK9 TMEM225 SMPD1 MYO15B TAPT1

Column: 41419_2023_5788_MOESM3_ESM.txt--Unnamed_907
Caption: on five independent GBM expression datasets for all the human TFs [33] (Supplementary Table **S2**)  Supplementary Table S2
Genes (51): CACHD1 ST14 RNF186 LGALS2 PLGRKT LDLR RNF138 IL36RN MXD4 LPAR1 ZNF19 CCNP SPAM1 ZMAT4 RASSF7 BMP10 SIGLEC7 TNMD SPRR2G DNM2 ITCH EMX1 WDR70 CST7 PDCD6 MAP3K10 CACNG6 CADM3 TBC1D10B RPS6 NCOR2 KRT16 GABBR2 TRPM1 CALML5 PRG2 KRT79 CACNG4 LIPF TTC22 SLC26A2 LALBA EPB41L4A CALCA ASCL3 TCL1A MTSS1 MPV17L CLDN3 FBXO27 ADRA1D

Column: 41419_2023_5788_MOESM3_ESM.txt--Unnamed_908
Caption: on five independent GBM expression datasets for all the human TFs [33] (Supplementary Table **S2**)  Supplementary Table S2
Genes (54): ZSCAN20 B4GALNT1 TCP11 PRDM14 CLCN7 KCNH4 MYO5A GBX1 SLC52A1 CD19 UBE2I SPINK2 SLC30A1 SLC7A8 GSK3A MIS18A ADAM7 OR7A10 MAN1C1 SLC25A22 CALML3 SCNN1D C2CD4C LTK SCO2 DNAI1 C11orf71 RAX FRS3 TREML2 FASTKD3 MPL POPDC2 CRLF2 CTAGE1 CBARP HABP4 ATXN3L PSG3 SRC PFKFB1 SEMA3B CYP3A43 RNASET2 PRAME RYR1 FBXO24 LFNG GREB1L ICA1 KLHL11 RASSF9 RSPH14 ENPP7

Column: 41419_2023_5788_MOESM3_ESM.txt--Unnamed_909
Caption: on five independent GBM expression datasets for all the human TFs [33] (Supplementary Table **S2**)  Supplementary Table S2
Genes (49): PTGIS CCDC70 FGF16 COL19A1 LRRC52 NNAT NOS2 TESC PRR23E CDC42BPA ADAMTSL5 PSG5 NDUFAF4 SLC28A3 WDR64 CA1 GLB1L LPIN3 NPTXR PDPK1 RAI1 SLC6A2 TNFRSF9 CTNNA1 TP73 SPRR1B SIRT5 CABYR LAMA3 CALCA CDX1 ESRP2 NPC1L1 EDDM3A SORBS3 DRG2 FAM120C SLC38A12 DLGAP2 PCDHGC5 PGC MACROH2A1 TEX11 SMAD6 RARG PTK2B INTS6 TMBIM4 DPF1

Column: 41419_2023_5788_MOESM3_ESM.txt--Unnamed_910
Caption: on five independent GBM expression datasets for all the human TFs [33] (Supplementary Table **S2**)  Supplementary Table S2
Genes (52): MBOAT7 IFT70A MORN1 PSG9 PGK2 DDX25 TEX13A TFAP2E RBPJL TRPA1 MORC4 FSHR HSPA12A APOA1 PRDM1 C10orf95 POM121L2 SYNGAP1 CREBBP DOK2 FAIM TNNC1 VWA7 MROH9 CFAP299 SFTPC SLC39A8 SPTB ATP8B3 IKZF4 SEMA7A CA5A NIPSNAP3B DUSP26 AGPAT2 PCIF1 IRGC ODAM TGS1 HHLA2 KAZALD1 SBNO1 BPIFA3 LTB4R2 MOSPD1 SLC17A7 CA1 LAG3 LCK GOLGA8A TCF3 SLAMF1

Column: 41419_2023_5788_MOESM3_ESM.txt--Unnamed_911
Caption: on five independent GBM expression datasets for all the human TFs [33] (Supplementary Table **S2**)  Supplementary Table S2
Genes (48): TIPIN LCN1 TP63 ACTR3B PLA2G4F PROZ PLA2G3 DCAKD SCUBE3 FAAH SLC30A2 GALT HMGCR IVD L1TD1 FLOT1 FZR1 PSG11 MRM1 KCNH6 NBEA CYP4B1 SLC22A6 CACNA1D SGSM1 PC ME1 PLCL2 REG1A RREB1 CDK15 SLC24A1 SLC6A7 RECQL5 SLC34A1 INO80D SLC10A1 ACOXL OVOL1 KAZALD1 GNAT3 SLC7A8 ASCL1 TDO2 YIPF1 TEX13B HR ECE2

Column: 41419_2023_5788_MOESM3_ESM.txt--Unnamed_912
Caption: on five independent GBM expression datasets for all the human TFs [33] (Supplementary Table **S2**)  Supplementary Table S2
Genes (54): PAPOLB AMPD3 ANGEL2 CTLA4 PDE6C SPRR2G PLA2G6 S100A2 BUB1 PIGN CARD10 STAMBPL1 RPS6KC1 LLGL1 WDR87 RTCA PYY CIMIP4 AP1G2 DYNLT2 TMEM74B RNF5 CEACAM21 PTCRA TAF8 APOC4 TFF2 REM1 FUT2 DPEP3 ADCY9 MAGEC3 EPHB4 ANKRD2 FBXO2 TM7SF2 ATF7 PAH CELSR1 PLLP ITPRIPL1 SLC5A1 TSPAN12 MYADML2 PAK4 KIF26B SLC38A6 ZP2 ESRRA OXCT2 P2RY6 PITX1 ENTPD7 BPIFB2

Column: 41419_2023_5788_MOESM3_ESM.txt--Unnamed_913
Caption: on five independent GBM expression datasets for all the human TFs [33] (Supplementary Table **S2**)  Supplementary Table S2
Genes (51): FAM50A TFF2 SSTR4 GPRIN2 IFT122 CASP10 MUC16 ZSWIM1 TNFRSF25 FGF6 MROH2A COL13A1 GRIN1 LAMB4 HAGHL SRBD1 OSBP2 PADI4 EFNA3 PRDM11 CHGA TUSC2 STOML1 DKKL1 TG PLG CACNA1H SLC7A10 CACYBP IMPG2 NCAPH2 RRAS2 POLR2C BSND ZNF717 URB1 RPL3L TMPRSS15 JRK CCDC134 ESS2 CAAP1 ADCY1 RGR ABO RNF39 SLC5A2 LYZL4 NSRP1 CUTC CORT

Column: 41419_2023_5788_MOESM3_ESM.txt--Unnamed_914
Caption: on five independent GBM expression datasets for all the human TFs [33] (Supplementary Table **S2**)  Supplementary Table S2
Genes (54): MUC5AC NMUR2 SERPINB12 DYRK1B TTC38 HLA-C GPR157 SMPD3 FXYD4 RGS14 HPS1 ESPNL B4GALT1 ADRA2B CFHR2 ATXN3 CD6 PUS7L CFAP20 SRC GALNS ADAD1 NBPF3 PTPRJ PLEKHG5 DPEP3 EDA TTN MEMO1 FAM110D STX11 TTBK1 OR2S2 RNF40 TGM4 NPHS2 TCL1A ARHGEF6 NKAIN3 TAP2 RNASET2 ALX1 SCUBE3 C1GALT1C1 RBMS3 AP1AR SLC5A5 CKM CLTA ATP6V0A4 CTBP2 TGFA EFCC1 STX1A

Column: 41419_2023_5788_MOESM3_ESM.txt--Unnamed_915
Caption: on five independent GBM expression datasets for all the human TFs [33] (Supplementary Table **S2**)  Supplementary Table S2
Genes (54): TMC7 TRIM15 DRD5 CCL2 SH3TC2 TRA GP1BB ADCY9 CD1E LDB1 PCDHGA11 MYO9A FNDC11 THRSP FTHL17 CIMIP2C SPTLC3 SPATA31H1 MUSK SMCO1 ARHGAP23 C14orf180 ZBTB32 CFAP157 TMEM92 PLEKHA6 ATP6V0A4 PLCH1 UGT3A1 OR12D3 ULBP2 EPHA3 MYO18B NLRX1 SLC6A7 FEZF2 CPT2 RHAG ABCC8 B3GNT3 TGM3 LRRC23 WDR93 ANKRD49 RNASEH2B PAX9 TEK ADD2 HOMER3 HPX ADGRF1 MYL4 RBM15 PRDM2

Column: 41419_2023_5788_MOESM3_ESM.txt--Unnamed_916
Caption: on five independent GBM expression datasets for all the human TFs [33] (Supplementary Table **S2**)  Supplementary Table S2
Genes (49): HDAC11 C21orf58 TGM4 TBR1 TRPM6 ZSCAN10 PRR30 ZNF215 ABCD1 ODF1 ASH1L RIPPLY2 CEACAM19 KCNE1 TRIM10 BMP8A RHCG CSNK1G1 MC4R PDE1C PTPN1 LPCAT4 LSP1 HABP4 PHF2 RASL11B PDE10A ABHD17B ARFGEF2 PNMA3 SIGLEC1 NEUROD4 THAP1 TLL2 CD3D CFAP47 AQP10 TSSK2 IL27RA LTB4R2 PRRG3 PDE8A SHQ1 SLC9A2 KRT37 ZNF174 HUWE1 HRK GJB1

Column: 41419_2023_5788_MOESM3_ESM.txt--Unnamed_917
Caption: on five independent GBM expression datasets for all the human TFs [33] (Supplementary Table **S2**)  Supplementary Table S2
Genes (51): ANKRD31 CYLC1 P2RX6 REM1 SRXN1 KLC4 IPO13 OR5I1 UBAP1 FOXP3 TPTE AKAP7 CNPY4 MBD3L1 RAB31 RBMS2 RIPK4 RHO KLF14 SPMAP2 RUNX2 NHERF2 RREB1 TTI2 KLHL31 SHCBP1L SLC13A3 HROB PYY SLC18A2 CLCA4 TEK ADAMTS8 NEBL OSBPL7 PLEK2 ACSM1 MMEL1 MPL IHO1 OLA1 GJB4 CALB2 HR ADAM20 L1CAM STARD5 KLHL2 GOLGA8A AGTR2 KCNK5

Column: 41419_2023_5788_MOESM3_ESM.txt--Unnamed_918
Caption: on five independent GBM expression datasets for all the human TFs [33] (Supplementary Table **S2**)  Supplementary Table S2
Genes (50): GPR25 ACVR2B SPART DRD2 SUPT6H FZD4 PIGT DNAJB14 SLC1A7 WNT4 NOX5 ZNF335 KRTAP5-8 ACRV1 QRICH1 CENPQ NLRX1 ADAMTS7 ANK1 TRMT13 HAP1 LYNX1 RHOD KY ADAMTS13 GPX2 PRPH2 HTR3A SLC6A2 THSD4 ILRUN TSPYL1 FGD6 SLC22A14 OR3A1 ASB10 AQP3 ESS2 LRRC15 ARMH3 CCIN SFTPC SLC45A2 ACTA2 GANAB MAML3 CFB AMHR2 FGF5 PAX4

Column: 41419_2023_5788_MOESM3_ESM.txt--Unnamed_919
Caption: on five independent GBM expression datasets for all the human TFs [33] (Supplementary Table **S2**)  Supplementary Table S2
Genes (54): CHST8 TKTL1 CHRM5 TNFSF9 MTARC1 MAU2 TNNC1 CFAP68 OTC SPATA31G1 PNMA3 IGL CABP4 CCDC120 ZNF224 ICAM1 STRN EPS8L1 CACNA1H EDA2R EMC3 VENTX PPP1R17 EDAR EPS8L3 RHOF TUBGCP4 STS CHRNA10 CEP15 OXSM NCOR2 RHOH NEURL2 KREMEN2 SMAD3 ACO2 RUNX1 POPDC3 DEFB1 ZDHHC13 GGA2 CYP2E1 GPX5 MAPK3 PLCE1 BMX AGR2 CRYBG2 NKX6-1 MKLN1 TRIM10 RBP3 LMNTD2

Column: 41419_2023_5788_MOESM3_ESM.txt--Unnamed_920
Caption: on five independent GBM expression datasets for all the human TFs [33] (Supplementary Table **S2**)  Supplementary Table S2
Genes (53): APOL2 GLS2 TULP1 DAPK1 VTCN1 SEMA4G CCDC197 PDE1C MYL7 RARRES1 PPP1R2C TM4SF5 CRCT1 PRSS2 BAAT BRF2 TEFM PGLYRP4 PDE7B S100G PTGER3 C10orf62 HYAL4 SLC17A9 SAMD10 RIMS1 SNCG GGTLC2 FASN MTMR8 CNPY4 MDM2 COL11A2 IL21R SPANXC CDHR5 TRIML1 SFN PRRX2 IBA57 FABP6 TLL2 ANKLE2 PADI1 ACTN2 KCNQ4 PTCH1 TYW2 OBI1 LAP3 P2RX1 CLCN7 FGF17

Column: 41419_2023_5788_MOESM3_ESM.txt--Unnamed_921
Caption: on five independent GBM expression datasets for all the human TFs [33] (Supplementary Table **S2**)  Supplementary Table S2
Genes (49): SCML4 NIBAN1 TLR6 MYH14 OR2W1 APOBEC1 ACTA1 DLK2 RNF186 EPN1 GDAP2 AGER PDSS2 ZNF335 RNF122 NOX1 IL1RN ADCY3 ATP2A1 OXCT2 ANKS1B RHBG USP6 CRISPLD2 VPS26C DIPK2B TNFSF14 LUZP1 MC3R TAAR5 NMUR1 ABCB11 SPRR1A SDK2 HPS6 PPP1R14D PML ARMCX5 HLA-DOA H3C12 A4GNT PCYT1B FUT6 MYL3 EXOC3L2 HLA-DOB SRGAP3 ADARB1 PAPPA

Column: 41419_2023_5788_MOESM3_ESM.txt--Unnamed_922
Caption: on five independent GBM expression datasets for all the human TFs [33] (Supplementary Table **S2**)  Supplementary Table S2
Genes (49): PLEKHH3 TLX3 BCAT2 TMC7 HNF4A PYHIN1 SOCS1 CRY2 GPR32 DNAJC28 CYP4A11 ZBTB10 DPPA5 LMAN1L SRD5A2 GPR107 TBC1D5 MYOZ1 GNAS PSMD4 LAMC2 ABCA13 UGT1A6 C1QA MT1F KLK11 WDR70 NUTM1 CLDN18 ADAM19 TMEM268 BMF NAAA FZR1 TPM1 MEF2B MT1G TAB1 LDLR RNF43 AFF3 HHIPL2 RGL3 HGH1 SLC28A3 KRT3 IL11 PSG6 KCNB2

Column: 41419_2023_5788_MOESM3_ESM.txt--Unnamed_923
Caption: on five independent GBM expression datasets for all the human TFs [33] (Supplementary Table **S2**)  Supplementary Table S2
Genes (54): EPN1 VN1R2 RBBP9 NPC1L1 NIPAL2 ASB15 GBX1 TM4SF4 HNF1A FSCN3 PRRX2 CCDC88C TPSAB1 MLN ROBO4 HTR6 ABCB5 CNGB3 TBR1 RIMS2 SRMS PLAAT2 WDR72 AGAP1 PTCH1 MVK PYGM GNB1L DDX4 MYL2 MYL10 ELAPOR1 GAL3ST2 ESR1 CIITA NHERF4 DOK4 PRDM1 CSDE1 HIVEP3 EFCAB6 TGM5 CARMIL3 TAF6L ZDHHC6 RBPMS GPX2 DUOX1 ESRP1 OR2H2 MTERF3 MAST2 NAA35 TGS1

Column: 41419_2023_5788_MOESM3_ESM.txt--Unnamed_924
Caption: on five independent GBM expression datasets for all the human TFs [33] (Supplementary Table **S2**)  Supplementary Table S2
Genes (54): C10orf67 EPB41L4A GUCY1A1 CLDN6 TTC22 SYT13 TUBA8 SH3PXD2A SSX5 CER1 FAAH GRK6 KLK10 CDKL5 CYLC1 DPEP3 DCSTAMP MTERF3 ARMC6 PSG3 KRT73 PPM1B ARHGAP1 TRPM8 ASB12 CAPNS1 TRPM1 TTC33 CDCP1 KIR2DL4 PTK6 MAPK9 POU4F3 RDH5 ARHGAP28 FDPS ANKMY1 RORC CDHR5 EPHX3 THUMPD2 TRIM17 SH3TC2 SIRT6 PLIN4 DNAH9 PRLH TCTN2 RPL14 SLC4A1 MMP16 PTGDR2 C5AR2 NHSL2

Column: 41419_2023_5788_MOESM3_ESM.txt--Unnamed_925
Caption: on five independent GBM expression datasets for all the human TFs [33] (Supplementary Table **S2**)  Supplementary Table S2
Genes (50): PSG9 ZNF408 SMPD1 TUBAL3 SLC22A6 MMP17 POU2AF2 CACNG3 ZNF335 YBX3 NIPAL2 EBF2 PRICKLE3 KANK3 DISP3 CSRP3 DOK3 KIF17 SULT2B1 PSEN2 IFT81 CRYBA2 CCDC70 ENPP3 TG DTWD1 TMEM70 BOK ROS1 CDHR5 ORMDL2 TFCP2L1 CRAT MED31 PQBP1 NKX1-1 CD72 IVD MPL DES PATZ1 JAG2 SFI1 TMC5 DHTKD1 HPX ALDH1A2 PKMYT1 CRISPLD2 CUL2

Column: 41419_2023_5788_MOESM3_ESM.txt--Unnamed_926
Caption: on five independent GBM expression datasets for all the human TFs [33] (Supplementary Table **S2**)  Supplementary Table S2
Genes (53): CDC50B KPNA6 CRYGA GUCA1C PXMP4 CACNA1H HDGFL3 TRIM31 DNMT3L ANKRD33 COL22A1 NLGN2 LY9 PLCXD2 BBLN SOCS1 PIP THAP1 RGS14 SPN TAC3 CLDN16 SQSTM1 ACP6 C15orf62 POLDIP3 OBSCN PALMD MPL GDF5 MROH9 CNNM1 KLC3 TNF RREB1 RPL3L HAPLN2 FAM120A PCDHA2 ROPN1 SIRT5 TSSK2 CCNO WNT3 CEACAM6 DPM3 SFTPB TCTN2 DBH CLEC1A MSRB2 CD1A KRTAP8-1

Column: 41419_2023_5788_MOESM3_ESM.txt--Unnamed_927
Caption: on five independent GBM expression datasets for all the human TFs [33] (Supplementary Table **S2**)  Supplementary Table S2
Genes (44): ZNF683 RS1 TMEM53 AP1S2 ADGRG3 AGMAT SACK1E AJAP1 PKP1 ZMYND8 CTIF NR2F6 C1orf50 JPH3 BMP8A CCDC149 FOXN1 IGFALS HTR4 TTLL2 S100A7A SERPINC1 TBKBP1 ZNF687 BCORL1 POLR3B ASIC4 ENOSF1 ADM2 EDRF1 SLC7A4 CENPQ TACR3 NLE1 RCN1 ADRB3 SMG6 KLK15 FHIP1A XPNPEP1 LYPD4 TEF SYCN REEP4

Column: 41419_2023_5788_MOESM3_ESM.txt--Unnamed_928
Caption: on five independent GBM expression datasets for all the human TFs [33] (Supplementary Table **S2**)  Supplementary Table S2
Genes (52): NAV3 THBS1 SRC CDHR5 CD1B NPEPL1 ABCA4 TMPRSS11D ANO9 SEC31B ATF5 EPOR GRB10 ZFAT OCA2 ZDHHC13 CIROZ CFTR IL38 MTMR10 WFDC2 B9D1 MS4A12 C10orf95 RSPH6A TTC33 AKAP1 LMAN1L TBX10 POLQ IQCF6 RSPO4 TIAL1 DOK3 TECTB GRM4 NTRK2 PLD1 PATZ1 CLSTN3 SRBD1 PSMD10 GPR32 CIMIP2B CEBPE CAMK1D PTH1R GJB4 SENP5 ALOXE3 KLHL29 FCGRT

Column: 41419_2023_5788_MOESM3_ESM.txt--Unnamed_929
Caption: on five independent GBM expression datasets for all the human TFs [33] (Supplementary Table **S2**)  Supplementary Table S2
Genes (46): SCARF2 NEFH HSD11B2 RUNX2 C11orf16 AGRN MME CACNA1S ZBTB10 SGCA RBM17 RHBDD3 NMT1 SLC16A3 CSHL1 CYP2A7 CCNP DOK3 USP29 EPS8L1 FBXO40 ZNF280B JMJD6 MYO3A PEX16 BCL11A MYL4 GGTLC2 CDKL5 AKAP8L SAMD4B ACOD1 C1GALT1 TGM6 ARRDC4 GABRA3 TMPRSS2 DCHS2 ASB7 RNF214 SFN COPZ2 SIRT6 TEC GGTLC1 IRS4

Column: 41419_2023_5788_MOESM3_ESM.txt--Unnamed_930
Caption: on five independent GBM expression datasets for all the human TFs [33] (Supplementary Table **S2**)  Supplementary Table S2
Genes (46): SEC11C LMOD2 STAR TFAP2A CTSG RAB20 NCAPH2 CLCNKB FUS MUC4 ACTL7B CST7 LRFN3 TFF2 SLC9A3 POLR3B TMEM225 URB1 MAP2K7 CD177 SPTSSA CYP3A43 MTMR10 WDR5B P2RX6 SIGLEC5 SLC17A7 TNXB ARHGAP28 INO80D TMPRSS3 EGR4 AKAP1 LPIN3 S100A5 REM1 AQP8 CCIN PRX TNS4 RIPK4 FSCN3 PTPN1 DCN C10orf95 LPCAT4

Column: 41419_2023_5788_MOESM3_ESM.txt--Unnamed_931
Caption: on five independent GBM expression datasets for all the human TFs [33] (Supplementary Table **S2**)  Supplementary Table S2
Genes (54): C6 CRCT1 ARHGAP28 CYP3A43 TG PLXNB2 MUC4 LANCL2 GRHL2 RNF43 NPPA SLC5A2 TMPRSS3 FNDC8 RNFT2 HDGFL1 CRISPLD1 SACK1A ASPH ISX CYP3A4 POLR2A PBLD FOXP3 GIN1 MAPK8 FGF20 MAFK PDGFB PLAC1 TSKS CDHR5 IFNA21 PRAMEF11 TNFRSF10D AHSG G6PC2 FAXDC2 RECQL5 ANKRD53 WNT11 TFAP2E ITPK1 NAA35 AQP5 TSPY1 BAZ2A TMPRSS4 POLG SAMD4B HSD3B1 ZCCHC4 FGF4 BTRC

Column: 41419_2023_5788_MOESM3_ESM.txt--Unnamed_932
Caption: on five independent GBM expression datasets for all the human TFs [33] (Supplementary Table **S2**)  Supplementary Table S2
Genes (44): MUC5AC NPC1L1 ITFG2 ADARB1 GRIK5 NLRP12 CYBC1 GPR25 PLAAT2 SCGB2A1 FBXL18 CLDN10 SLC28A3 CLEC1A NXPE4 RGS8 KHDC3L HCFC2 MAPK11 ADRA1A ARHGAP42 GIP TGM4 AMACR TNF ADM2 PDLIM4 IFNB1 XDH ITSN1 NRIP3 NRTN MVD ABCG5 TMPRSS4 JPH3 PTPRJ AQP8 TMEM45A ANKS4B NADK DLG4 TNNI3K LZTS1

Column: 41419_2023_5788_MOESM3_ESM.txt--Unnamed_933
Caption: on five independent GBM expression datasets for all the human TFs [33] (Supplementary Table **S2**)  Supplementary Table S2
Genes (49): RAB26 RAB31 BBS10 NUP188 NME8 MYBPH ATP6V0A4 GIN1 FZD10 CLK3 OTOF ERBB4 LPAR2 PDC KRT23 CCDC40 SLC30A2 KRT81 ART1 TUBA4B SCN8A CLDN14 PIK3R5 NEUROD4 TRIM23 SGF29 LRTM2 CALML3 URB1 TNFRSF10D PIK3CD ACOT9 KCNJ1 RPS6KA4 SLC22A6 SDK2 TGM3 KCNK12 APOC4 H2AP SLC1A7 AMZ1 SHANK2 ABCB5 GJB5 TFF3 NEU2 MBD3L1 ANKEF1

Column: 41419_2023_5788_MOESM3_ESM.txt--Unnamed_934
Caption: on five independent GBM expression datasets for all the human TFs [33] (Supplementary Table **S2**)  Supplementary Table S2
Genes (47): EPN3 CARD10 MLPH TNPO2 CHIC2 EIF3M THPO ME3 TBC1D1 GNPTAB SLC66A1 TNFRSF9 FGF17 MFAP3L SLC24A2 SPRR2G TRMT61A KCNS1 THAP3 MYH6 MTHFR BSND SLAMF7 CYP2C9 VTCN1 TINAGL1 CLEC1B GATA2 HCFC2 ITGB3 CCDC87 IL21R KLK14 DPEP3 TRIM15 BMP8A NECTIN1 ABI1 LDB3 SPATA7 GALNT10 KCNN1 SCN2B MUC8 MYLK3 SCTR GH2

Column: 41419_2023_5788_MOESM3_ESM.txt--Unnamed_935
Caption: on five independent GBM expression datasets for all the human TFs [33] (Supplementary Table **S2**)  Supplementary Table S2
Genes (48): OR51B2 PRSS8 CDKL2 THAP10 POU2AF2 DRP2 PTPRN2 ACO2 HSPB6 SPRR1B IL18BP TEF SDK2 TXK JRK NCLN CPN1 ZNF180 TNFSF11 PLA2G6 SLC52A1 HMGA1 ELK3 CYP2E1 PTGIS POMT2 TEX13B PAOX SLC17A9 TMEM88 MYH14 MFNG THRSP ATP6V0A4 MYO7B SPAG11A SLC6A16 SLC45A2 KCNAB3 GEMIN6 FOXI1 NF2 CCDC40 C22orf31 C1orf116 CFH MYOZ1 TNP1

Column: 41419_2023_5788_MOESM3_ESM.txt--Unnamed_936
Caption: on five independent GBM expression datasets for all the human TFs [33] (Supplementary Table **S2**)  Supplementary Table S2
Genes (45): CFP PSPN SMTNL2 TNP2 PTPN1 UBQLN3 NRXN3 NEU2 FER1L5 SLC49A3 CAPN6 KLK5 HYAL4 MANF DLGAP1 TNFSF8 PREX2 PVRIG DYRK1A TNNI3 ITIH1 RAB3IL1 XPNPEP1 LRP1B NME7 APOA2 CYLD GABRG2 DGKQ ITGB1BP2 SPATA6L C6orf58 BEST2 LILRB3 PNPLA2 MAPK4 SYT12 MUC5AC SEMA4F NOX5 MEST UPB1 PALB2 CEMP1 KLHL11

Column: 41419_2023_5788_MOESM3_ESM.txt--Unnamed_937
Caption: on five independent GBM expression datasets for all the human TFs [33] (Supplementary Table **S2**)  Supplementary Table S2
Genes (48): TMEM229B DUS2 AHSP ITPK1 ZACN PQBP1 CD5L MYL11 ATP13A5 PLA2G2D IRGC AP5Z1 SEMA6B ZSWIM1 CCT8L2 TPSG1 NFATC2 APAF1 SLC22A11 OR3A3 AVP CNR1 TNR CD5 RNF6 CEACAM3 NME7 CSF2 WNT10A TAOK2 PTGER3 CACNG6 NHERF4 CD19 ASB4 PPP4R4 TTN CYP20A1 AMIGO2 DLK2 STARD8 NAGLU TNK1 OAZ3 CD22 TLR6 TRIM36 HFE

Column: 41419_2023_5788_MOESM3_ESM.txt--Unnamed_938
Caption: on five independent GBM expression datasets for all the human TFs [33] (Supplementary Table **S2**)  Supplementary Table S2
Genes (46): NME8 IL11 NPHS2 DTX3 PROP1 ZNF12 PAX7 TNP2 AICDA ELOA2 DCC GTPBP1 MTMR7 ADM2 ZNF226 ATP12A TREML2 ADAM30 ADRA1D GCNT3 TMPRSS11D ZFYVE9 HYAL4 ATP2B3 KLK12 BPIFB2 RBFOX2 SLC1A7 RHBG PTBP3 C1orf105 UPF3A PTGES2 SEMA3B MTMR10 USP49 TBC1D21 GRM4 AR SNX16 SEMA7A EDA2R ADAMTS7 SMCP CAPZB POFUT2

Column: 41419_2023_5788_MOESM3_ESM.txt--Unnamed_939
Caption: on five independent GBM expression datasets for all the human TFs [33] (Supplementary Table **S2**)  Supplementary Table S2
Genes (51): SYNPO2L LAMA4 NDST3 TP73 GRK6 SRRT DISC1 PRR4 GNAO1 CHODL TNFRSF8 PDLIM7 GABRQ BOK CRB3 SCUBE3 SLC5A7 LRRC36 PLXND1 GKN1 ALS2CL C6orf58 CEP250 NPAS1 SERHL2 WDR59 THNSL1 STAG3 POLN AQP7 REM1 CNGB3 MDN1 GJB3 DNAJC4 DUSP21 ZNF26 DNAJA4 CAPN9 OAS2 SGCA OTUD7A HRH2 CSRP3 TNR TNS1 HSF4 MYO15A GRIK3 MREG NOX4

Column: 41419_2023_5788_MOESM3_ESM.txt--Unnamed_940
Caption: on five independent GBM expression datasets for all the human TFs [33] (Supplementary Table **S2**)  Supplementary Table S2
Genes (41): SOCS1 TP63 ANGPTL3 TTC22 TREML2 CCDC33 TRIM29 EPN3 LY6G6C ARMC7 POLR2L CNTN2 SERPINA2 PDX1 LGALS13 WFDC9 GCNT3 BMP8A PYROXD1 HPN C11orf16 PLXNA1 CPB1 KCNQ3 ADAD2 AVPR1A RWDD1 URB1 ENTREP3 LRCH1 NUP62CL STK10 IFNA21 SLC39A2 NRAP EHMT2 IL2RG STXBP6 CCDC87 TNFRSF10D DOHH

Column: 41419_2023_5788_MOESM3_ESM.txt--Unnamed_941
Caption: on five independent GBM expression datasets for all the human TFs [33] (Supplementary Table **S2**)  Supplementary Table S2
Genes (46): ZNF419 HOXD3 OSBPL7 GRM1 ZNF606 PSMB2 LILRA5 ALDH3B2 ZNF407 EIF3M SERPINA5 HRH3 ZNF771 CACNB1 FGF23 FOXD1 TP63 AIRE TRIM10 SLAMF7 SH3GL3 ASB16 RSPH6A DLGAP2 DNAH1 IL12RB2 NCR3 ARL14 ABCG4 NTRK1 RNF39 CLDN14 RPGRIP1 GPR22 AQP3 C11orf16 RPLP2 SFTPC GREB1L SLC16A7 ASB6 OAZ3 SLC7A1 NADSYN1 HDAC11 SIRPG

Column: 41419_2023_5788_MOESM3_ESM.txt--Unnamed_942
Caption: on five independent GBM expression datasets for all the human TFs [33] (Supplementary Table **S2**)  Supplementary Table S2
Genes (47): CDKL3 KHDC1 PRB3 NCR3 KRT31 NIPSNAP1 SLURP1 EHMT1 TLK1 FGA BLVRA TRPM3 SORBS2 NDOR1 NPRL2 PCDH7 C8A FAM90A1 ARL15 KLK3 RLN1 C21orf91 GLP2R ZNF221 PTPN1 NTN3 SERPINA6 KLF8 PKLR IL16 TRIM31 COMT PRSS33 SCN8A PTPRCAP GSG1 MYL10 FSHR SCLY SERPINA5 KRT9 CEP83 DNAJC16 RPS13 BPIFB1 ALLC PPP1R1C

Column: 41419_2023_5788_MOESM3_ESM.txt--Unnamed_943
Caption: on five independent GBM expression datasets for all the human TFs [33] (Supplementary Table **S2**)  Supplementary Table S2
Genes (47): SERPINB10 IL12RB2 OBP2A AVPR2 ADGRF3 RAI1 HRH3 DYRK1A FGB TNFRSF25 S1PR2 APBA1 GJD2 ZNF589 ZAN SIRT5 VWA7 TEK ZCCHC4 SSTR1 SMG7 CNGB1 CFAP46 CACNA1G ITGB1 KCNA4 ZNF432 DGCR6L SCGN TSLIG2 ABCG5 DNAJC28 ITGA2B CDY1 TRPC7 CABYR SLIT3 KCNIP2 PGLYRP4 EPHX3 TAS1R2 RGS14 OMP KCNQ1 PDIA2 CHST3 CAPN6

Column: 41419_2023_5788_MOESM3_ESM.txt--Unnamed_944
Caption: on five independent GBM expression datasets for all the human TFs [33] (Supplementary Table **S2**)  Supplementary Table S2
Genes (40): LRRN2 OR1C1 OPRL1 ARMC9 FSCN3 SCN10A CUBN WNT9B PCDHGB6 MAGEC2 C1orf116 KCNH6 SCNN1G FDFT1 TAS1R1 SERPINF2 TMEM255A UCHL5 SGCA RBPJL METTL4 PRX AQP2 WFDC2 ABCB11 ITGAD KRT1 MAP3K13 ASIC2 TAS1R2 KCNV2 ANKMY1 TRPM6 CAV2 WDR55 ADAM2 SSBP3 MTMR12 TRA MTMR3

Column: 41419_2023_5788_MOESM3_ESM.txt--Unnamed_945
Caption: on five independent GBM expression datasets for all the human TFs [33] (Supplementary Table **S2**)  Supplementary Table S2
Genes (49): KCNA5 TCL1A CRNKL1 UPB1 OR1A2 PPP1R14D HAS1 TACSTD2 CACNA1F STAB2 CACNB4 PLEKHA6 AMN TNNI3K TMEM39B PQBP1 LZTS1 TMEM252 DENND1C SPRN HKDC1 SH3BP1 MAP3K13 CCL13 RAPGEF5 TMEM121 KCNMA1 THPO FUT9 IL17A RBMS2 AKAP8L PTPRS SOCS3 S1PR5 MS4A1 ARHGAP28 BMP1 CCDC70 PRAME PRG2 BET1 ACSM3 CRLF2 QPRT MNS1 NDOR1 MAPK14 ANKRD55

Column: 41419_2023_5788_MOESM3_ESM.txt--Unnamed_946
Caption: on five independent GBM expression datasets for all the human TFs [33] (Supplementary Table **S2**)  Supplementary Table S2
Genes (45): MCTP1 BCAS4 HSPB7 TBC1D2 STAG3 MBD2 ADORA1 PLIN4 PAX1 PCSK1 GKN1 CACNB1 SPAG8 PRPH2 JAK3 RSPH6A TBC1D10C PTGER3 INCENP VDR OR3A3 CCL19 DDX19A SLC4A5 IL22 CD22 SHBG KCNMB2 CNGB1 CACNA1I AKR1E2 MOGAT2 LRRC3 FRMPD1 CYP3A4 TSKS MYO5A TP53AIP1 PRR7 RIN1 DNTT CRYGB DUSP21 GMDS KLK15

Column: 41419_2023_5788_MOESM3_ESM.txt--Unnamed_947
Caption: on five independent GBM expression datasets for all the human TFs [33] (Supplementary Table **S2**)  Supplementary Table S2
Genes (50): EML2 INTS3 DCSTAMP ATF7IP POF1B PCNX2 CARD14 NRP2 GPR107 SGCA CA6 PDPR SIGLEC7 OPRK1 ALX4 GREB1L MAP3K19 WIZ PCDHA5 FOXP3 ROS1 ASPG CASZ1 PLCXD1 ADAM19 AKAP7 TNFRSF4 PIWIL2 OR2F1 CCL25 EFHC2 DRP2 TNNI3K HACL2 SLC1A4 TSPAN1 SLC22A8 ACAP1 EFNB2 BMP4 PRLH CNNM1 PDLIM7 ZNF329 DSC3 SPATA16 CDC42BPG INSL4 TMC5 RMND1

Column: 41419_2023_5788_MOESM3_ESM.txt--Unnamed_948
Caption: on five independent GBM expression datasets for all the human TFs [33] (Supplementary Table **S2**)  Supplementary Table S2
Genes (47): COL10A1 ATN1 ADGRL1 UCP3 APOA1 AGXT NRCAM MIER2 GALR2 SMG6 STAP1 RAB33B FSCB XCR1 AMDHD2 FGF6 TNFRSF25 SEMA4F NEFL PMEL ADGRD2 TRIM14 ATP2C2 TSPAN32 UTP25 CIDEB AQP7 MPHOSPH8 DEPDC5 PLA2G2D XCL1 TSSK3 CD28 EFCAB5 PPP2R3A EPB41L4B ELP6 CDHR5 ARL14 PYROXD1 SLC45A2 CRB2 SLC22A13 PDZD7 DNAH3 DLG4 NENF

Column: 41419_2023_5788_MOESM3_ESM.txt--Unnamed_949
Caption: on five independent GBM expression datasets for all the human TFs [33] (Supplementary Table **S2**)  Supplementary Table S2
Genes (45): CCL25 CHAC1 STAB2 SYN1 OTOF KCNV1 CEP250 ZNF14 SLC22A7 PRSS50 DUSP9 HROB C4orf17 ITGB6 UBTD1 RECQL5 PHAF1 PCDHB1 SIT1 KCNH1 FCN1 TSSK1B TLE6 SELP TNP2 ZNF335 GPR132 CORIN NMT2 PAK4 AKAP7 HPD GATA1 S100A2 TAP2 CCDC178 CFAP46 LBP EVPL PCSK6 ADAMTS12 FHIP1A SLC22A23 PCDHA3 KLF4
